Gene lists read by software from the paper's tables and supplementary files (Rummagene). Names were converted to human gene symbols, whatever the organism studied; row order is not kept.

Genes (15): ACADS, ACAT1, ACOT7, ACSL3, APEX1, CYP2C9, HCCS, ME1, METAP1, PON1, PRDX6, PRKAA2, S100A10, SMS, UGDH
Column: 41419_2024_6895_MOESM1_ESM.pdf-0-Gene

Paper: PMC11310305
